Paper: PMC10724448
Gene lists read by software from the paper's tables and supplementary files (Rummagene). Names were converted to human gene symbols, whatever the organism studied; row order is not kept.

Column: ADVS-10-2305472.nxml--Male
Caption: expression, related to hunger inhibition, were significantly elevated by maternal HFD (all p < 0.0**1**)  The trends in the RNAseq predict the changes of POMC cells under HFD feeding by equationReceptorHTR1AHTR1BHTR1DHTR2AHTR2CHTR4HTR5AHTR5BHTR6
Genes (8): HTR1A HTR1B HTR1D HTR2A HTR2C HTR4 HTR5A HTR6
